Paper: PMC6051604
Source: Rummagene, which extracts columns of genes from supplementary tables. Genes are given as human symbols even where the study used another organism, and not in the table's order.

Column: pone.0198288.s002.xlsx-mRNAs_and_targets-Supplementary_Table_2_Gene_Targets_of_Circadian_miRNAs_in_Sample_Sets_1_and_2
Caption: mRNA transcript isoforms encompassing the 13 mRNAs and their 37 CircaMiR interactors is provided (**S2 Table**)  Gene targets of Circadian miRNAs in sample sets 1 and 2.(XLSX)  Click here for additional data file
Genes (28): ADCYAP1, ADCYAP1R1, ATF2, BHLHE40, BHLHE41, BMAL1, CLOCK, CREB1, CREB3L3, CREB3L4, CREBBP, CRY1, CRY2, CSNK1D, CSNK1E, EP300, GRIN1, GRIN2A, GRIN2B, GRIN2D, GRIN3A, GRINA, NR1D1, PER1, PER2, PER3, VIP, VIPR2
